Paper: PMC4416191 (part 6 of 15)
Gene lists read by software from the paper's tables and supplementary files (Rummagene). Names were converted to human gene symbols, whatever the organism studied; row order is not kept.

Column: 1471-2164-16-S4-S1-S5.xlsx-summary_GBM-ceRNA
Genes (2383): AARS1, AASDHPPT, ABAT, ABCA1, ABCA3, ABCA8, ABCD3, ABCE1, ABCF1, ABCG2, ABHD10, ABHD11, ABHD3, ABHD4, ABI1, ABITRAM, ABL1, ABLIM1, ACAA1, ACAA2, ACACA, ACAD8, ACADM, ACAT1, ACAT2, ACBD3, ACKR3, ACLY, ACO1, ACP1, ACP2, ACSBG1, ACSL1, ACSL3, ACTMAP, ACTN1, ACTN4, ACTR1A, ACTR1B, ACTR2, ACTR6, ACVR1, ACYP2, ADA2, ADAM9, ADD1, ADD3, ADGRA3, ADGRB3, ADGRG1, ADGRL3, ADGRL4, ADH5, ADI1, ADIPOR2, ADM, ADNP, ADNP2, ADPGK, ADSS2, AEBP1, AFTPH, AGK, AGL, AGO1, AGPAT1, AGPAT5, AHCY, AHCYL1, AHR, AK1, AK2, AKAP11, AKAP12, AKT1, AKTIP, ALCAM, ALDH3A2, ALDH7A1, ALG6, ALG9, ALKBH1, AMD1, AMFR, AMOTL2, AMPD2, ANK2, ANKMY2, ANKRA2, ANKRD10, ANKRD11, ANKRD17, ANKRD27, ANKRD46, ANKRD49, ANKRD6, ANOS1, ANP32E, ANXA4, ANXA6, ANXA7, AOPEP, AP1G1, AP1S2, AP2A2, AP2B1, AP2M1, AP3D1, AP3M2, AP3S2, APBA2, APH1A, APLP2, APMAP, APOLD1, APP, APPBP2, APPL1, APPL2, APTX, AQP1, AQP4, ARCN1, AREL1, ARF1, ARF3, ARF6, ARFGAP3, ARFIP2, ARHGAP12, ARHGAP17, ARHGAP29, ARHGAP5, ARHGEF18, ARHGEF2, ARHGEF3, ARHGEF6, ARHGEF7, ARID1A, ARID5B, ARL1, ARL2, ARL4A, ARL4C, ARL5A, ARMC1, ARMCX3, ARNT2, ARPC1A, ARPC3, ARPC4, ARPC5L, ASAH1, ASCC1, ASCC3, ASH2L, ASRGL1, ASTN1, ASXL2, ATF1, ATF3, ATF7IP, ATG12, ATG5, ATP10D, ATP1A2, ATP1B2, ATP2A2, ATP2B1, ATP2B4, ATP2C1, ATP5MJ, ATP6V0E1, ATP6V0E2, ATP6V1A, ATP6V1B2, ATP6V1D, ATP6V1E1, ATP6V1G2, ATP9A, ATRX, ATXN1, ATXN10, ATXN2, AUH, AUTS2, AZIN1, B3GAT1, B4GALT3, B4GALT5, BABAM2, BACE1, BAG1, BAG5, BAMBI, BASP1, BAZ1B, BAZ2B, BBS1, BBS10, BBS4, BCAN, BCAS2, BCHE, BCKDK, BCL10, BCL2L13, BCL6, BCL7B, BCLAF1, BDH2, BECN1, BET1, BEX4, BFAR, BID, BIN1, BIRC2, BLCAP, BLMH, BMAL1, BMERB1, BMI1, BMPR1A, BNIP3, BPGM, BPTF, BRD2, BRD3, BRD4, BSCL2, BSDC1, BSG, BTAF1, BTBD1, BTBD3, BTG3, BUB3, BUD23, BZW1, C11orf58, C11orf68, C1D, C1S, C1orf174, C1orf216, C2CD5, C2orf42, C3AR1, C5orf15, C5orf22, C6orf120, C6orf62, C8orf33, C9orf78, CA12, CA2, CAAP1, CAB39, CACYBP, CADM1, CALCOCO2, CALD1, CALM1, CALM3, CALR, CALU, CAMLG, CAMSAP2, CAND1, CANT1, CANX, CAP2, CAPRIN1, CAPRIN2, CAPZA1, CAPZA2, CAPZB, CARHSP1, CASC3, CASD1, CASK, CASP3, CAST, CAT, CAV1, CAVIN1, CBFB, CBR4, CBS, CBX1, CBX3, CBX5, CBX6, CBY1, CCDC28A, CCDC47, CCDC59, CCDC86, CCDC92, CCL2, CCN1, CCN2, CCNB1, CCNC, CCND2, CCND3, CCNG1, CCNL1, CCT6A, CD151, CD163, CD164, CD2BP2, CD302, CD44, CD46, CD47, CD53, CD58, CD59, CD83, CD93, CDC23, CDC25B, CDC34, CDC42, CDC42BPA, CDC50A, CDH10, CDH11, CDH2, CDIPT, CDK2AP2, CDKN1A, CDKN1B, CDKN2AIP, CDS2, CDV3, CDYL, CEBPG, CELSR2, CENPF, CENPU, CEP170, CEP350, CEP57, CEP68, CEPT1, CERK, CERT1, CES2, CHCHD3, CHCHD7, CHD1, CHD9, CHFR, CHL1, CHMP1B, CHMP2B, CHMP7, CHN1, CHORDC1, CHST10, CHST12, CHST2, CHSY1, CIAO1, CIAPIN1, CIRBP, CISD1, CKAP2, CKAP4, CKLF, CKS1B, CLASP1, CLASP2, CLCN3, CLDND1, CLEC2B, CLIC4, CLINT1, CLIP2, CLIP3, CLK2, CLK4, CLN5, CLP1, CLSTN1, CMTM6, CNDP2, CNIH1, CNOT2, CNOT7, CNOT8, CNP, CNTNAP1, COASY, COBL, COG2, COG5, COIL, COL1A2, COL3A1, COL4A1, COL4A2, COL4A5, COL5A2, COL6A3, COLEC12, COLGALT2, COMMD10, COMMD3, COMMD8, COMMD9, COMT, COPA, COPS2, COPS4, COPS6, COPS7A, COPS8, COPZ1, COQ10B, COQ2, COQ9, CORO1C, CORO2B, COTL1, COX11, COX7A2L, CP, CPD, CPNE1, CPNE3, CPSF4, CPSF6, CRBN, CREB3L2, CREBL2, CREG1, CRIM1, CRK, CRLF3, CRMP1, CRNKL1, CROT, CRTC3, CRY1, CRYZ, CRYZL1, CS, CSDE1, CSE1L, CSF1R, CSK, CSNK1A1, CSNK1D, CSNK1E, CSNK1G2, CSNK2A1, CSNK2A2, CSRP1, CSTF3, CSTPP1, CTBP2, CTCF, CTDSP1, CTDSP2, CTNNA1, CTNNA2, CTNNBIP1, CTNND1, CTNND2, CTR9, CTSA, CTSF, CTSK, CTSO, CTSS, CUL1, CUL2, CUL3, CUL4A, CUL5, CX3CR1, CXADR, CXCL10, CXCL14, CXCR4, CYB5A, CYB5B, CYB5R1, CYB5R4, CYBC1, CYBRD1, CYFIP1, CYFIP2, CYP51A1, CYREN, CYRIB, CZIB, DAAM1, DAAM2, DAB2, DAG1, DAP, DAP3, DARS1, DAZAP1, DAZAP2, DBF4, DBN1, DBNDD2, DCK, DCLK1, DCN, DCP1A, DCP2, DCPH1, DCTD, DCTN4, DCTN6, DCUN1D1, DDB1, DDHD2, DDIT4, DDOST, DDX17, DDX18, DDX19A, DDX21, DDX23, DDX3X, DDX42, DDX46, DDX47, DEGS1, DEK, DELE1, DENND2B, DENND4B, DENR, DEPP1, DERA, DERL1, DERL2, DEXI, DFFA, DHCR24, DHFR, DHRS3, DHX15, DHX40, DIABLO, DIMT1, DKC1, DKK3, DLAT, DLD, DLG5, DLST, DMTF1, DMXL1, DMXL2, DNAAF5, DNAJA2, DNAJA3, DNAJB1, DNAJB14, DNAJB6, DNAJB9, DNAJC15, DNM1L, DNPEP, DOCK4, DOK5, DPF2, DPM2, DPP3, DPP6, DPP8, DPY19L1, DPY19L4, DPYD, DPYSL3, DR1, DSE, DTNA, DTX4, DUSP1, DUSP14, DUSP22, DUSP6, DUT, DVL3, DYNC1LI1, DYNLT3, E2F3, E2F6, EBAG9, ECHDC1, ECHDC2, ECM2, EDNRB, EEIG1, EFCAB14, EFEMP1, EFHC1, EFHD1, EFHD2, EFNA1, EFNB2, EFS, EGFR, EGR1, EHBP1, EHD4, EI24, EID1, EIF1AX, EIF2AK1, EIF2AK3, EIF2S1, EIF2S2, EIF3A, EIF3B, EIF3J, EIF4B, EIF4E, EIF4EBP2, EIF4G3, EIF4H, EIF5, EIF5B, EIPR1, ELAVL1, ELF1, ELMO1, ELMO2, ELOA, ELOB, ELOC, ELOVL1, EMC1, EMC8, EMP1, ENAH, ENC1, ENDOD1, ENO2, ENPP2, ENTPD6, ENTR1, ENY2, EP300, EPAS1, EPB41L2, EPCIP, EPHA4, EPM2AIP1, EPS15, EPS8, ERBIN, ERCC8, ERGIC2, ERLIN2, ERP29, ESF1, ETF1, ETFRF1, ETV5, EVI2A, EVI2B, EXOC1, EXT2, EXTL2, EZH2, F13A1, F2R, F3, F8, F8A1, FADD, FADS1, FADS2, FAM107A, FAM111A, FAM120A, FAM131A, FAM222B, FAM32A, FAM53C, FAM89B, FAM8A1, FARP1, FBXL12, FBXL5, FBXL7, FBXO21, FBXO28, FBXO3, FBXO34, FBXO9, FBXW11, FBXW2, FCGR2A, FCGRT, FCHSD2, FDFT1, FDX1, FEM1C, FEN1, FEZ2, FHL1, FILIP1L, FIP1L1, FJX1, FKBP1A, FLNC, FLOT1, FMR1, FN1, FN3KRP, FNBP1, FNBP1L, FNBP4, FNDC3A, FNDC3B, FNDC4, FOS, FOXG1, FOXO1, FRYL, FSCN1, FSTL1, FTO, FUBP3, FUCA1, FUS, FUT8, FXR1, FZD3, FZD7, G3BP1, G3BP2, GAB2, GABBR1, GADD45A, GAL3ST4, GALNS, GALNT1, GALNT7, GANAB, GAP43, GAPVD1, GARRE1, GATAD1, GATAD2A, GATD3, GATM, GBE1, GBP1, GBP2, GCA, GCC2, GCLC, GCLM, GCSH, GDI1, GDI2, GEM, GET1, GFAP, GFPT2, GGA1, GGNBP2, GGPS1, GHITM, GID8, GIMAP4, GINS1, GIPC1, GLB1, GLDC, GLG1, GLIPR1, GLRX, GLRX5, GLUD1, GMFB, GMNN, GNA12, GNAI2, GNAI3, GNB1, GNG12, GNG4, GNPDA1, GNS, GOLGA4, GOLGA5, GOLGA8A, GOLGB1, GOLM1, GOLPH3, GOLPH3L, GOLT1B, GORASP1, GORASP2, GOSR1, GOT1, GOT2, GPATCH8, GPBP1L1, GPD1L, GPI, GPKOW, GPNMB, GPR137B, GPR19, GPR37, GPRASP1, GPRC5B, GPSM2, GPX3, GPX7, GRAMD2B, GRB10, GRB2, GRIA2, GRPEL1, GRSF1, GSDME, GSK3B, GSPT1, GSPT2, GSTA4, GSTM3, GTF2A2, GTF2B, GTF2E1, GTF2E2, GTF2H1, GTF2H5, GTF2I, GTF3C1, GTF3C2, GYG1, GYS1, H1-0, H2AZ2, H2BC21, HABP4, HACD2, HACD3, HADH, HADHA, HARS1, HARS2, HCCS, HCLS1, HDAC1, HDAC2, HDAC3, HDAC9, HDDC2, HDGF, HDGFL3, HDHD5, HDLBP, HEATR1, HEBP1, HECA, HECTD3, HEG1, HELZ, HERC2, HERPUD1, HEXA, HGSNAT, HK1, HLA-DPB1, HLA-DQB1, HLTF, HMBOX1, HMGB2, HMGB3, HMGCL, HMGCR, HMGN4, HMOX1, HNRNPA0, HNRNPC, HNRNPDL, HOMER1, HPRT1, HPS5, HRH1, HS1BP3, HS2ST1, HSD17B11, HSDL2, HSPA2, HSPA9, HSPB8, HSPBAP1, HSPH1, HTATSF1, HYOU1, IBTK, ICE1, ICE2, ICMT, ID1, ID2, ID4, IDH1, IDH3A, IER2, IER5, IFI44L, IFIT5, IFNGR2, IFRD1, IFT57, IFT81, IFT88, IGF2BP2, IGF2R, IGFBP3, IGFBP4, IGFBP5, IGSF3, IL10RB, IL13RA1, ILF3, IMMT, IMP3, IMPA1, ING3, INHBB, INPP5A, INPP5F, INSIG1, INSIG2, INSM1, IPO9, IQGAP1, IRAK1, IRF9, IRS2, ISCA1, ISCU, ISOC1, ITFG1, ITGA5, ITGA6, ITGB1BP1, ITM2A, ITM2C, ITPKB, ITPRID2, IVNS1ABP, JADE1, JAG1, JAK1, JAM3, JMJD1C, JOSD1, JPT1, JTB, JUN, JUNB, JUND, KANSL2, KBTBD11, KBTBD2, KCMF1, KCNJ16, KCNJ2, KCTD12, KCTD3, KCTD5, KDELR1, KDELR2, KEAP1, KHDC4, KHDRBS3, KHSRP, KIAA0232, KIDINS220, KIF13B, KIF1A, KIF1B, KIF2A, KIF3B, KIF5B, KIF5C, KIFBP, KLC1, KLF10, KLF2, KLF6, KLHDC3, KLHL2, KLHL21, KLHL23, KLHL9, KMT5B, KPNA1, KPNA2, KPNA3, KPNB1, KRAS, KRCC1, KRR1, KRT10, KYAT3, LAGE3, LAMC1, LAMP1, LAMP2, LANCL1, LANCL2, LAPTM5, LARP1, LARS1, LASP1, LBR, LDOC1, LEMD3, LEPROT, LEPROTL1, LETMD1, LHFPL2, LHFPL6, LIMA1, LIMCH1, LIMS1, LITAF, LMAN2L, LMO2, LMO3, LMO4, LPL, LPXN, LRIG1, LRP1, LRP4, LRPAP1, LRPPRC, LRRC17, LRRC40, LRRC41, LRRC47, LRRC59, LRRC8D, LRRFIP1, LRRN3, LRRTM2, LSAMP, LSG1, LSM1, LSM12, LSM14A, LSM5, LTBP1, LUC7L, LUC7L2, LYN, LYPLA1, LYRM1, LYRM2, LYRM4, LYZ, LZTFL1, M6PR, MACF1, MACIR, MACROH2A1, MAD2L1, MAEA, MAFB, MAFF, MAGEF1, MAGI2, MAML1, MAN1C1, MAN2A1, MAN2B2, MANSC1, MAP1LC3B, MAP2, MAP2K1, MAP3K15, MAP3K4, MAP4, MAP4K3, MAP4K4, MAP7D1, MAPK1, MAPK10, MAPK6, MAPRE1, MAPT, MARCHF2, MARCHF3, MARCHF6, MARCHF7, MARCKS, MARF1, MARK3, MARK4, MAT2A, MAT2B, MATN2, MBD1, MBD3, MBD4, MBNL1, MBP, MCAM, MCFD2, MCL1, MCM3, MCM6, MCTS1, MCUR1, ME2, MEA1, MED1, MED13, MED17, MED21, MED23, MED27, MED28, MED4, MEGF9, MEIS1, MEIS2, MEMO1, MEN1, MEPCE, METAP1, METAP2, MEX3C, MFHAS1, MFN2, MFSD1, MFSD12, MGAT1, MGLL, MGP, MGRN1, MID1, MID1IP1, MIEF1, MINPP1, MIS12, MKNK1, MKNK2, MKRN1, MKRN2, MLC1, MMD, MMP2, MMUT, MNT, MOAP1, MOB4, MOCS2, MORC3, MOSPD1, MOXD1, MPC1, MPC2, MPDU1, MPDZ, MPHOSPH6, MPP1, MRC2, MREG, MRFAP1L1, MRM2, MRPL11, MRPL15, MRPL17, MRPL19, MRPL22, MRPL24, MRPL28, MRPL34, MRPL35, MRPL42, MRPL49, MRPL57, MRPL9, MRPS10, MRPS11, MRPS14, MRPS16, MRPS18A, MRPS18B, MRPS2, MRPS27, MRPS35, MRPS7, MRTFB, MRTO4, MS4A4A, MS4A6A, MSMO1, MSN, MSRA, MSRB1, MSRB2, MSX1, MTCH2, MTCP1, MTDH, MTERF1, MTHFD2, MTMR1, MTMR2, MTMR4, MTMR6, MTMR9, MTREX, MTUS1, MX1, MXI1, MXRA5, MXRA8, MYC, MYCBP2, MYD88, MYDGF, MYH10, MYLK, MYO10, MYO1B, MYO6, NAP1L1, NAP1L3, NAP1L4, NAPA, NASP, NAT10, NAV2, NBN, NBR1, NCALD, NCAN, NCBP2, NCK2, NCOA1, NCOA6, NCOR1, NDE1, NDEL1, NDN, NDP, NDRG1, NDRG2, NDRG3, NDRG4, NDUFA10, NDUFA5, NDUFA9, NDUFC2, NECAP1, NECAP2, NEDD8, NEDD9, NEK4, NELL2, NETO2, NEU1, NFASC, NFE2L1, NFIB, NFIC, NFIL3, NGDN, NGLY1, NIBAN1, NID1, NINJ1, NIPSNAP1, NIPSNAP2, NISCH, NKAPD1, NKRF, NKTR, NKX2-2, NLGN1, NLGN4X, NME3, NME4, NME7, NOC3L, NOL8, NONO, NOTCH1, NOTCH2, NOVA1, NPC1, NPEPPS, NPLOC4, NPTN, NPTX2, NR2E1, NR2F2, NR3C1, NRAS, NRCAM, NREP, NRIP1, NRN1, NSF, NSFL1C, NSMAF, NSUN5, NT5C2, NT5E, NTRK2, NUAK1, NUCB1, NUDT11, NUDT3, NUDT4, NUP133, NUP153, NUP42, NUP43, NUP54, NUSAP1, NXN, NXT2, OAZ2, ODR4, OGA, OGDH, OGFOD1, OLFML3, OMG, OPA1, OPTN, ORMDL2, OS9, OSBP, OSBPL11, OSBPL1A, OSBPL8, OSBPL9, OSER1, OSTM1, OTUB1, OXCT1, OXR1, OXSR1, P4HA1, P4HB, PA2G4, PABPN1, PACSIN2, PADI2, PAF1, PAFAH1B1, PAICS, PAIP1, PAK2, PALLD, PANK2, PAPOLA, PAQR3, PAQR4, PARN, PARP1, PARVA, PAX6, PBK, PBRM1, PBX3, PCDH17, PCDH9, PCLAF, PCM1, PCMT1, PCNP, PCYOX1, PCYOX1L, PDCD10, PDCD6, PDCD6IP, PDE4B, PDE6D, PDE8A, PDE8B, PDGFA, PDGFC, PDGFRA, PDHA1, PDHB, PDHX, PDIA6, PDPN, PDXDC1, PDXK, PDZD2, PEF1, PEG10, PELI1, PELO, PEMT, PEPD, PER1, PEX11B, PEX12, PEX19, PEX3, PFDN1, PFKFB3, PFKM, PFKP, PGD, PGK1, PGRMC1, PGRMC2, PHB1, PHC1, PHC2, PHF1, PHF11, PHF2, PHF20, PHF21A, PHIP, PHKB, PHLDA1, PID1, PIGK, PIK3R1, PIN4, PINK1, PIP5K1C, PIPOX, PITPNA, PITPNB, PITPNC1, PJA1, PJA2, PKD2, PKIA, PKN2, PLAT, PLEKHA5, PLEKHB1, PLEKHB2, PLEKHF2, PLLP, PLOD1, PLOD2, PLP1, PLPBP, PLPP1, PLPP3, PLPPR4, PLS3, PLSCR1, PLSCR3, PLSCR4, PMM1, PMPCB, PNMA1, PNMA2, PNN, PNO1, PNPO, PNRC1, PNRC2, PODXL, POGK, POGZ, POLA1, POLD3, POLDIP2, POLE3, POLI, POLR2E, POLR2F, POLR2H, POLR2J, POLR2K, POLR3B, POLR3K, POMGNT1, POP4, POP5, POSTN, POT1, POU3F2, PPA2, PPCS, PPIC, PPID, PPIF, PPM1D, PPM1G, PPME1, PPP1CB, PPP1R10, PPP1R11, PPP1R12A, PPP1R3C, PPP2CA, PPP2CB, PPP2R1A, PPP2R2A, PPP2R5C, PPP2R5E, PPP3CA, PPP3CB, PPP4R1, PPP6C, PRAF2, PRC1, PRDX3, PREB, PRELID3B, PREPL, PRKACB, PRKAG1, PRKAR1A, PRKAR2B, PRKD1, PRKDC, PRKRA, PRKRIP1, PRMT3, PRNP, PROM1, PROS1, PRPF19, PRPF4, PRPF40A, PRPS1, PRPS2, PRPSAP1, PRPSAP2, PRR13, PRRC1, PRSS23, PRUNE2, PSAT1, PSD3, PSEN1, PSIP1, PSMA5, PSMD10, PSMD13, PSMD3, PSMD5, PSMD7, PSMD8, PSMD9, PSME3, PSMF1, PSRC1, PTBP1, PTCD3, PTDSS1, PTK2, PTP4A1, PTPA, PTPN11, PTPN13, PTPN4, PTPRE, PTPRF, PTPRK, PTPRM, PTX3, PUM1, PUM2, PUS7, PXDC1, PXDN, PXMP2, PYGB, PYROXD1, QDPR, QKI, R3HDM2, R3HDM4, RAB11A, RAB14, RAB1A, RAB1B, RAB20, RAB21, RAB22A, RAB2A, RAB3GAP1, RAB3GAP2, RAB40B, RAB4A, RAB5A, RAB5B, RAB5C, RAB7A, RAB8A, RAB9A, RABGAP1, RABGEF1, RACGAP1, RAD1, RAD21, RAD23B, RAE1, RAF1, RAI14, RALA, RALB, RALBP1, RALGDS, RALY, RAMP1, RANBP2, RANBP6, RANBP9, RAP1A, RAP1GDS1, RAP2A, RAP2B, RAP2C, RASA1, RASSF2, RB1CC1, RBBP4, RBBP6, RBBP8, RBL2, RBM12, RBM15B, RBM22, RBM23, RBM25, RBM26, RBM3, RBM34, RBM5, RBM7, RBM8A, RBMS1, RBX1, RCAN1, RCAN2, RCBTB1, RCBTB2, RCHY1, RCN1, RCN2, RDH11, RDX, REEP1, REEP5, REPIN1, RER1, RETREG2, RETREG3, RETSAT, REV1, REV3L, RFC2, RFK, RFTN1, RFX5, RGL1, RGL2, RGPD5, RGS1, RGS19, RGS2, RGS5, RHEB, RHOBTB3, RHOC, RHOG, RHOQ, RHOT1, RIC8A, RIDA, RIN2, RIOK3, RIOX2, RIT1, RLF, RLIG1, RMDN1, RMI1, RNASEH1, RND3, RNF10, RNF103, RNF11, RNF111, RNF13, RNF138, RNF139, RNF14, RNF24, RNF34, RNF38, RNF4, RNF40, RNF44, RNF7, RNH1, RNPS1, RO60, ROBO1, ROCK1, RPA1, RPA2, RPL28, RPN1, RPP30, RPS6KA2, RPS6KC1, RRAGA, RRAGD, RRM2, RRS1, RSAD1, RSBN1, RSL1D1, RSRC1, RSRC2, RSRP1, RSU1, RTCA, RTCB, RTF2, RTN1, RUBCN, RUFY1, RUFY3, RUSC1, RWDD2B, RYBP, S100PBP, SACM1L, SACS, SAE1, SALL1, SALL2, SAP130, SAP18, SAP30BP, SAR1A, SAR1B, SART1, SART3, SASH1, SATB1, SATB2, SCAMP1, SCARB2, SCCPDH, SCD, SCG3, SCG5, SCIN, SCN3A, SCNM1, SCP2, SCRN1, SDC2, SDC3, SDC4, SDF2, SDHAF3, SDHC, SDHD, SEC14L1, SEC16A, SEC22B, SEC23A, SEC23B, SEC24A, SEC24B, SEC24C, SEC61A1, SEC63, SEH1L, SELENOT, SEMA5A, SEPHS1, SEPHS2, SEPTIN10, SEPTIN11, SEPTIN8, SEPTIN9, SERBP1, SERINC3, SERP1, SERPINA1, SERPINE1, SERPINH1, SERTAD2, SESN1, SETD1B, SETD3, SETD5, SETX, SF1, SF3A1, SF3A3, SF3B1, SFPQ, SFXN1, SGCB, SGSM2, SGTA, SH2B3, SH3BGR, SH3BGRL, SH3BP4, SH3BP5, SH3GL1, SH3GLB1, SH3YL1, SHC1, SHMT2, SHOC2, SHQ1, SHROOM2, SHTN1, SIAH1, SIDT2, SINHCAF, SIRT2, SLA, SLBP, SLC11A2, SLC12A7, SLC16A1, SLC1A2, SLC1A4, SLC20A1, SLC22A17, SLC24A3, SLC25A12, SLC25A13, SLC25A32, SLC25A36, SLC25A38, SLC25A4, SLC25A44, SLC25A46, SLC26A2, SLC2A1, SLC2A10, SLC30A9, SLC31A1, SLC31A2, SLC35A5, SLC35D2, SLC35E3, SLC38A1, SLC39A1, SLC39A14, SLC39A6, SLC41A3, SLC4A4, SLC6A1, SLC7A5, SLC9A6, SLTM, SMAD1, SMAD2, SMAD4, SMARCA4, SMARCA5, SMARCC2, SMARCE1, SMC4, SMC5, SMC6, SMIM7, SMNDC1, SMPD4, SMS, SMURF2, SMYD2, SNAP25, SNAP29, SNCAIP, SNN, SNRK, SNRPB2, SNRPD1, SNRPD3, SNRPE, SNU13, SNW1, SNX10, SNX11, SNX19, SNX2, SNX27, SNX4, SNX5, SNX6, SNX7, SOBP, SOCS2, SOD2, SON, SORD, SORL1, SOX11, SOX2, SOX4, SOX9, SP3, SPAG9, SPART, SPECC1L, SPEN, SPG11, SPG21, SPG7, SPIN1, SPOCK1, SPOP, SPRY1, SPRY2, SPRY4, SPTLC1, SPTSSA, SQSTM1, SRP19, SRP72, SRPK2, SRPRA, SRPRB, SRPX, SRR, SS18L1, SS18L2, SSBP2, SSPN, SSR1, SSR3, SSRP1, ST13, STAG1, STAG2, STAM, STAMBP, STAT1, STAT3, STAU1, STEAP3, STK17A, STK24, STK25, STK38L, STK39, STMN1, STOM, STON1, STX12, STX18, STX4, STXBP1, STXBP3, SUCLG2, SUCO, SUMO1, SUMO3, SUMO4, SUPT16H, SUPT4H1, SUPT7L, SUSD6, SUZ12, SV2A, SWAP70, SYF2, SYNCRIP, SYNE2, SYNGR2, SYNJ2BP, SYPL1, SYT11, TAF11, TAF2, TAF7, TAGLN, TAGLN2, TANK, TAOK3, TAP1, TAPBP, TARDBP, TASOR, TASOR2, TATDN2, TAX1BP1, TBC1D15, TBC1D9B, TBCC, TBK1, TBL2, TBPL1, TCAF1, TCERG1, TCF4, TCFL5, TCIM, TCTA, TCTN3, TDG, TENM4, TENT5A, TERF1, TERF2, TEX2, TEX261, TFB2M, TFE3, TFG, TFRC, TGFB1I1, TGFBI, TGIF1, TGOLN2, THAP11, THAP12, THBS2, THOC2, THTPA, THUMPD1, THY1, TIA1, TIGAR, TIMCC, TIMM10, TIMM13, TIMM17A, TIMM23, TIMP2, TIMP3, TIPARP, TIPRL, TJP1, TJP2, TLCD3A, TM4SF1, TM9SF3, TMBIM1, TMBIM4, TMCO1, TMED2, TMED3, TMED5, TMED7, TMED9, TMEM100, TMEM106B, TMEM109, TMEM123, TMEM127, TMEM131, TMEM135, TMEM14A, TMEM165, TMEM168, TMEM176A, TMEM184B, TMEM230, TMEM248, TMEM255A, TMEM33, TMEM41B, TMEM43, TMEM47, TMEM50A, TMEM50B, TMEM70, TMEM87A, TMEM97, TMEM9B, TMOD1, TMT1A, TNFAIP6, TNFRSF1A, TNFRSF21, TNIK, TNIP1, TNIP2, TNKS2, TNPO1, TNPO3, TNS3, TOB1, TOB2, TOMM20, TOMM70, TOP1, TOP2A, TOPBP1, TOPORS, TOR1A, TOR1AIP1, TOR1B, TP53BP2, TPCN1, TPD52, TPD52L2, TPGS2, TPM4, TPP1, TPP2, TPR, TPST1, TPST2, TPX2, TRAK2, TRAM1, TRIAP1, TRIB1, TRIB2, TRIM13, TRIM2, TRIM22, TRIM24, TRIM27, TRIM33, TRIM37, TRIM44, TRIM8, TRIM9, TRIOBP, TRPS1, TSC1, TSC22D3, TSEN34, TSFM, TSLIG3A, TSN, TSNAX, TSPAN12, TSPAN13, TSPAN14, TSPAN31, TSPAN6, TSPAN7, TSPYL1, TSPYL4, TSR2, TTC13, TTC19, TTC3, TTC4, TUBB2B, TUBB6, TUFM, TULP3, TUT7, TWF1, TXLNA, TXN2, TXNDC15, TXNDC5, TXNIP, TXNL4A, TXNRD1, UBAC1, UBAP1, UBAP2, UBE2A, UBE2B, UBE2D2, UBE2D3, UBE2E3, UBE2G1, UBE2H, UBE2L3, UBE2L6, UBE2N, UBE2Q1, UBE2V2, UBE2W, UBE2Z, UBE3A, UBE3C, UBE4A, UBL3, UBN1, UBP1, UBR4, UBR5, UFD1, UFL1, UFM1, UGDH, UNC119B, UNC13B, UNG, UPF3A, UPF3B, UQCC1, UQCRB, URI1, URM1, USF2, USO1, USP10, USP13, USP14, USP16, USP22, USP25, USP3, USP33, USP34, USP4, USP47, USP7, USP8, USP9X, UTP11, UTP14C, UXS1, VAMP3, VAPA, VAPB, VAT1, VCAM1, VCAN, VCP, VDAC1, VDAC3, VEGFA, VEZF1, VGLL4, VPS13C, VPS26A, VPS37B, VPS37C, VPS45, VPS4A, VPS4B, VPS52, VPS8, WAC, WARS1, WASF1, WASF3, WASHC4, WASHC5, WBP11, WBP1L, WBP2, WDR1, WDR19, WDR26, WDR3, WDR41, WDR45B, WDR47, WDR7, WDR73, WDR82, WEE1, WFS1, WIPF2, WIPI1, WIPI2, WNK1, WNT5A, WSB1, WSB2, WSCD1, WTAP, WWC3, XBP1, XKR8, XPC, XPO1, XPO6, XPOT, XRCC5, YARS1, YBX3, YEATS2, YES1, YIPF5, YIPF6, YKT6, YLPM1, YME1L1, YPEL5, YRDC, YTHDC1, YTHDF1, YTHDF2, YTHDF3, YWHAE, YWHAH, YY1, ZBTB11, ZBTB20, ZBTB35, ZBTB38, ZBTB5, ZC3H11A, ZC3H14, ZC3H7A, ZC3HAV1, ZCCHC10, ZCCHC8, ZDHHC14, ZDHHC6, ZDHHC7, ZEB1, ZFAND3, ZFAND5, ZFP36, ZFP36L1, ZFR, ZFYVE16, ZFYVE21, ZHX2, ZIC1, ZKSCAN1, ZMAT3, ZMIZ1, ZMPSTE24, ZMYM3, ZMYM4, ZMYND11, ZMYND8, ZNF106, ZNF12, ZNF140, ZNF146, ZNF148, ZNF189, ZNF195, ZNF207, ZNF22, ZNF226, ZNF26, ZNF263, ZNF266, ZNF274, ZNF292, ZNF302, ZNF331, ZNF395, ZNF410, ZNF43, ZNF532, ZNF544, ZNF562, ZNF580, ZNF587, ZNF606, ZNF611, ZNF665, ZNF706, ZNF83, ZNF91, ZSCAN18, ZWINT, ZZZ3
